Paper: PMC10150098
Source: Rummagene, which extracts columns of genes from supplementary tables. Genes are given as human symbols even where the study used another organism, and not in the table's order.

Column: fimmu-14-1140653.nxml--SIRTs
Caption: but share certain similarities. The localization and targets of SIRT1~7 are listed in the **Table 1**  The localization and targets of SIRTsSIRT1SIRT2SIRT3SIRT4SIRT5SIRT6SIRT7
Genes (7): SIRT1, SIRT2, SIRT3, SIRT4, SIRT5, SIRT6, SIRT7
